Paper: PMC7154490
Source: Rummagene, which extracts columns of genes from supplementary tables. Genes are given as human symbols even where the study used another organism, and not in the table's order.

Column: atm-08-05-190.nxml--Factors
Caption: GSE 30161, GSE 63888 indicated that stage and CDCA7 were the independent risk factors (**Table S2**)  Univariate and Multivariate analysis of risk factors for overall survivalHR (95% CI)GradeStageCDCA2CDCA3CDCA4CDCA5CDCA7CDCA8
Genes (6): CDCA5, CDCA4, CDCA7, CDCA8, CDCA3, CDCA2
